Paper: PMC9761855
Gene lists read by software from the paper's tables and supplementary files (Rummagene). Names were converted to human gene symbols, whatever the organism studied; row order is not kept.

Column: main.pdf-7-Gene
Genes (25): AKT1, ARHGEF7, C5AR1, CASP8, CD68, COQ8B, DVL3, ITGB2, LRRFIP1, MFAP1, NCOA5, NUDT9, NUP35, OPTN, P4HA3, PYM1, RAP1GDS1, ROR2, SCARA3, SDF2L1, SLC35B2, SPATS2, SRSF5, TMEM263, ZNF598
